Paper: PMC7247377
Gene lists read by software from the paper's tables and supplementary files (Rummagene). Names were converted to human gene symbols, whatever the organism studied; row order is not kept.

Column: jitc-2019-000217.nxml--Gene
Caption: class I or class II alleles, including refractory mutated genes such as KRAS G12D (**table 1**)  Personalized neoantigen peptides and predicted HLA binding in the enrolled patientCCNA1COA6DHX29EFCAB13ENAHKRASLIPEMTM1MTRRPAXIP1PTPN12SLC27A3SMG1
Genes (13): CCNA1, COA6, DHX29, EFCAB13, ENAH, KRAS, LIPE, MTM1, MTRR, PAXIP1, PTPN12, SLC27A3, SMG1
